Paper: PMC7574500
Source: Rummagene, which extracts columns of genes from supplementary tables. Genes are given as human symbols even where the study used another organism, and not in the table's order.

Column: 12864_2020_7129_MOESM13_ESM.xlsx-Sheet1-Symbol
Caption: of 2101 pairs of lncRNA-target genes containing 51 lncRNAs and 342 mRNAs (Additional file **13**)  Additional file 13. LncRNA-mRNA co-expression relationships
Genes (308): ACKR3, ACKR4, ACTB, ACVR1, ACVR1B, ACVR1C, ACVR2A, ADCY3, AMHR2, ANGPT1, ANTXR1, AOX1, APAF1, ATF2, ATG16L1, BAK1, BCL10, BCL2, BCL2L1, BID, BIRC2, BIRC5, BMP5, BMPR2, BRAF, CACNA1D, CACNA2D1, CACNB4, CARD8, CARD9, CASP1, CASP10, CASP3, CASP6, CASP7, CASP8, CCL17, CCL19, CCL4, CCND2, CCND3, CCR2, CCR7, CD40, CD72, CD79B, CD80, CD81, CD86, CDC42, CDKN1A, CEBPB, CFLAR, CISH, CREB1, CREB3, CREB3L1, CRKL, CSF1R, CSF2RA, CSF2RB, CTSB, CTSD, CTSO, CTSS, CUL1, CXCL12, CXCL13, CXCL14, CXCL8, CXCR5, CYBA, CYBB, DCN, DDX3X, DFFB, DHX58, DNM1L, DUSP1, DUSP10, DUSP16, DUSP5, DUSP8, ECSIT, EDA, EDA2R, EIF2S1, ELK4, EPHA2, ERBB2, ERBIN, FADD, FAS, FGF7, FGFR2, FLNB, GADD45B, GADD45G, GBP1, GBP7, GDF15, GNA12, GNAI1, GNAI2, GNB1, GNB4, GNB5, GRB2, GRK3, GRK6, HGF, HSP90AB1, HSPA2, HSPB1, ID1, ID4, IFIH1, IFNAR1, IFNAR2, IFNGR2, IL10, IL10RB, IL11, IL13RA2, IL15RA, IL17RA, IL18, IL18R1, IL1R2, IL1RAP, IL21R, IL2RA, IL2RB, IL2RG, IL33R, IL4R, IL6ST, IL7R, INPP5D, INSR, IRF1, IRF7, ITCH, ITPR2, JAK1, JAK2, JAK3, JUND, KDR, KRAS, LAMTOR3, LMNB1, LMNB2, LTBP1, LY96, LYN, MALT1, MAP2K5, MAP3K1, MAP3K14, MAP3K2, MAP3K20, MAP3K3, MAP3K5, MAP3K8, MAP4K4, MAPK14, MAPK9, MAPKAPK2, MAPT, MAVS, MAX, MCL1, MECOM, MEF2C, MFN1, MLKL, MMP10, MMP3, MMP9, MRAS, MYD88, NAMPT, NEK7, NFATC3, NFKB2, NOD1, NRK, OR14I1, OSMR, P2RX7, PANX1, PARP3, PDGFD, PDGFRA, PDGFRB, PDPK1, PIAS1, PIAS2, PIK3CB, PIK3R1, PIK3R2, PIK3R5, PIM1, PIN1, PLA2G4A, PLAU, PLCG2, PMAIP1, PPM1A, PPM1B, PPP2CA, PPP3CB, PRKCZ, PRLR, PSTPIP1, PTK2B, PTPN13, PTPN2, PTPN6, PTPN7, PXN, RAC1, RAC3, RAF1, RAP1A, RASA1, RASA2, RBL1, RBX1, RHOA, RIPK1, RIPK2, RIPK3, ROCK1, RPS6KA2, RPS6KA5, RPS6KB1, RRAS2, SIKE1, SMAD1, SMAD7, SOCS1, SOCS3, SP1, STAM2, STAT1, STAT2, STAT3, STAT4, STAT5B, STAT6, STING1, STK3, STMN1, SUGT1, TAB2, TAB3, TAOK3, TBK1, TEK, TFDP1, TGFB3, TGFBR2, THBS1, TIAM1, TIRAP, TKFC, TLR3, TLR4, TLR5, TLR7, TNFAIP3, TNFRSF10B, TNFRSF11A, TNFRSF13C, TNFRSF1A, TNFRSF1B, TNFRSF21, TNFRSF9, TNFSF10, TNFSF13B, TNFSF15, TNFSF4, TP53BP1, TRADD, TRAF1, TRAF2, TRAF3, TRAF6, TRIM25, TRPM2, TRPV2, TUBA3E, TUBA4B, TXN, TXN2, TYK2, UBE2I, VAV2, VAV3, VCAM1, VDAC1, VDAC2, VDAC3, VEGFA, XCR1, ZFYVE16
